Paper: PMC5762365 (part 4 of 13)
Gene lists read by software from the paper's tables and supplementary files (Rummagene). Names were converted to human gene symbols, whatever the organism studied; row order is not kept.

Column: oncotarget-08-111866-s005.xlsx-HepG2_hypometh_expup-gene
Caption: cells and 1233 in SKhep1 cells are both hypermethylated and downregulated relative to NorHep (**Supplementary Table 10**)
Genes (2256): AARS2, ABAT, ABCA1, ABCB10, ABCC10, ABCC2, ABCC6, ABCD1, ABCE1, ABCF1, ABHD12, ABHD14B, ABLIM1, ABT1, ABTB2, ACAA1, ACAA2, ACACB, ACADS, ACADSB, ACAP3, ACAT1, ACAT2, ACBD4, ACD, ACIN1, ACLY, ACOT2, ACOT7, ACP1, ACP6, ACSF2, ACSF3, ACSL1, ACSL3, ACSL4, ACSL5, ACSS2, ACTB, ACTG1, ACTN1, ACTR5, ACVR2A, ADAMTSL4, ADCY9, ADD1, ADGRA3, ADGRG6, ADIPOR2, ADISSP, ADPGK, ADPRS, ADRA2C, ADRM1, ADSL, AEN, AFMID, AGA, AGFG2, AGMAT, AGPAT3, AGPS, AGT, AHCTF1, AHCY, AIFM1, AIFM2, AIG1, AIRIM, AJUBA, AK3, AK4, AKAP1, AKAP12, AKIP1, AKIRIN1, AKIRIN2, AKR1B1, AKR1C1, AKR1C2, AKR1C3, ALCAM, ALDH18A1, ALDH1L1, ALDH2, ALDH4A1, ALDH5A1, ALDH7A1, ALDOA, ALG1, ALKBH1, ALKBH5, AMBRA1, AMER1, AMFR, AMPD2, AMT, AMZ2, ANAPC7, ANKH, ANKRD11, ANKRD17, ANKRD40, ANKRD46, ANP32B, ANTXR2, ANXA4, ANXA9, AP3B1, AP3S1, AP5S1, APEX2, APH1A, APLP2, APMAP, APOB, APOC1, APOE, APOL1, APRT, ARAP1, ARF4, ARFGAP1, ARFGAP2, ARFGAP3, ARFGEF2, ARG2, ARHGAP17, ARHGAP18, ARHGEF1, ARHGEF10L, ARHGEF28, ARHGEF3, ARHGEF40, ARID1B, ARID3A, ARL2BP, ARL4D, ARL6IP1, ARLN, ARMC5, ARRB1, ARSB, ARSI, ASAP1, ASB1, ASCC2, ASH2L, ASL, ASPHD1, ASPSCR1, ASRGL1, ASXL1, ATAD2, ATAD3A, ATAD3B, ATAD5, ATF4, ATF7IP2, ATG16L1, ATG9A, ATIC, ATP1A1, ATP5F1A, ATP5F1D, ATP5F1E, ATP5MC3, ATP5ME, ATP5MJ, ATP5PF, ATP6V0E2, ATP7B, ATP8B2, ATP9A, ATRAID, ATRN, ATXN2L, ATXN7L3B, AUH, AUNIP, AURKA, AURKAIP1, AURKB, AVEN, AVPI1, AXIN1, B4GALNT4, B4GALT2, BAG6, BANF1, BAX, BAZ1B, BBS10, BCAP31, BCAR1, BCCIP, BCL2L1, BCOR, BCS1L, BEND3, BEND7, BFAR, BHLHE40, BICD2, BIRC5, BIRC6, BLCAP, BLMH, BLOC1S2, BLOC1S4, BLTP3A, BMF, BMS1, BOD1, BOK, BOLA3, BPTF, BRD3, BRD4, BRMS1, BRMS1L, BSG, BST2, BTBD3, BTF3, BTN2A1, BTN3A2, BUB1B, BYSL, BZW1, C11orf24, C11orf68, C19orf12, C1D, C1GALT1, C1orf115, C1orf226, C1orf35, C22orf39, C2orf72, C3, C5, C6orf120, C8orf82, CABLES1, CABLES2, CACFD1, CACYBP, CADM1, CALD1, CALM3, CALU, CAMK2N1, CAPN10, CAPN15, CAPZB, CARD10, CARHSP1, CARM1, CARS1, CASC3, CASD1, CASKIN2, CASP10, CASP7, CAT, CBX1, CBX3, CCAR1, CCDC117, CCDC12, CCDC137, CCDC167, CCDC47, CCDC50, CCDC86, CCDC88A, CCDC93, CCNB1, CCNB1IP1, CCNE1, CCNJ, CCNY, CCNYL1, CCP110, CCT4, CCT5, CCT7, CD151, CD74, CDAN1, CDC25A, CDC42EP1, CDC42EP4, CDC45, CDC5L, CDC6, CDK1, CDK11B, CDK12, CDK2AP1, CDK6, CDKN2C, CDR2, CEACAM1, CEBPB, CEBPD, CEBPG, CELSR3, CENPA, CENPB, CENPN, CENPT, CENPV, CENPW, CEP250, CERS2, CES2, CFAP20, CFDP1, CFL2, CFLAR, CHCHD1, CHCHD2, CHD1L, CHD7, CHD8, CHDH, CHEK1, CHIC2, CHID1, CHMP4B, CHORDC1, CHPT1, CHRAC1, CHST3, CIB1, CISD3, CKB, CLASP1, CLCN5, CLDN6, CLEC16A, CLIC1, CLINT1, CLNS1A, CLP1, CLPB, CLPTM1, CLPTM1L, CLSTN3, CLTB, CMC2, CMIP, CMPK1, CMSS1, CMTM3, CMTM6, CMTM7, CMTR1, CNKSR3, CNNM3, CNOT1, CNOT6L, CNOT9, CNP, CNPPD1, CNPY3, COA3, COASY, COCH, COG1, COG7, COIL, COL16A1, COL18A1, COL1A1, COL9A2, COL9A3, COLGALT1, COMMD1, COMMD4, COMMD5, COMMD7, COMMD9, COMT, COP1, COPS9, COQ10A, COQ2, COQ8A, COQ9, COX5A, COX5B, COX7A2L, CPE, CPQ, CPSF1, CPSF3, CPSF6, CRACR2B, CRAT, CRCP, CREM, CRLS1, CRNKL1, CRYL1, CRYZ, CS, CSE1L, CSK, CSNK1D, CSNK2A1, CSNK2A2, CSNK2A3, CSNK2B, CST3, CSTF1, CTDNEP1, CTDP1, CTDSP1, CTH, CTNNAL1, CTNNBIP1, CTNNBL1, CTPS2, CTSA, CTSC, CTSH, CTU2, CUL1, CUTA, CWC27, CX3CL1, CXXC1, CYB5A, CYB5R3, CYBA, CYC1, CYCS, CYP20A1, CYREN, CYTH1, DAAM1, DAB2IP, DAD1, DAGLA, DAPK1, DAPK3, DARS1, DAXX, DBI, DBNDD1, DCAF15, DCAF16, DCAF4, DCBLD1, DCLRE1B, DCPH1, DCPS, DCTD, DCTN1, DCTN2, DCTPP1, DCXR, DDB1, DDOST, DDX1, DDX10, DDX18, DDX21, DDX27, DDX31, DDX49, DECR1, DEF8, DEK, DENND1A, DENND5B, DEPDC1B, DEPP1, DGAT1, DGAT2, DGKZ, DHCR24, DHCR7, DHODH, DHRS7B, DHX16, DHX30, DHX33, DHX34, DHX35, DHX37, DHX8, DHX9, DIAPH3, DIDO1, DIP2B, DIPK1A, DIS3L, DIS3L2, DLAT, DLGAP4, DMAC2, DMD, DMKN, DMTN, DNAAF5, DNAJA1, DNAJA2, DNAJB1, DNAJB11, DNAJB2, DNAJB6, DNAJC11, DNAJC15, DNAJC2, DNAJC22, DNAJC4, DNAJC5, DNMT3A, DNMT3B, DNPEP, DNTTIP1, DOCK7, DOK4, DOLK, DOLPP1, DPAGT1, DPP4, DRG1, DSN1, DSP, DST, DTD1, DTD2, DTYMK, DUS1L, DUS2, DUSP11, DUSP12, DUSP22, DUSP3, DYNC1H1, DYNC1I2, DYNLL1, E2F1, E2F4, EAF1, EAPP, EARS2, EBAG9, EBNA1BP2, EBPL, ECHDC1, ECI2, ECSIT, EDC3, EED, EEF1A1, EEF1B2, EEF1D, EEPD1, EFCAB11, EFEMP2, EFNA1, EGLN1, EHBP1, EHHADH, EHMT2, EID2, EIF1B, EIF2B1, EIF2B2, EIF2B3, EIF2S2, EIF3B, EIF3F, EIF3G, EIF3J, EIF4G1, EIF4H, EIF5, EIF5A, EIF5AL1, EIF5B, EIF6, EIPR1, ELL2, ELP1, ELP3, EMC8, EML4, ENAH, ENO3, ENPP1, ENTPD1, ENTPD5, ENTPD6, EPAS1, EPB41L1, EPHA2, EPN1, EPS15L1, EPS8, EPS8L3, ERAL1, ERBB2, ERBB3, ERC1, ERCC3, ERF, ERGIC1, ERGIC3, ERH, ERICH1, ERLIN1, ERMP1, ERP29, ERRFI1, ERV3-1, ESAM, ESD, ESPL1, ESPN, ESRP2, ETF1, ETFB, ETV4, ETV5, EXOC6B, EXOSC6, EXOSC7, FADS1, FAH, FAIM, FAM107B, FAM135A, FAM169A, FAM171A1, FAM177A1, FAM20C, FAM217B, FAM222A, FAM32A, FAM8A1, FANCA, FARP1, FARSA, FAS, FASN, FASTKD1, FBL, FBRSL1, FBXL12, FBXL6, FBXO2, FBXO31, FBXO45, FBXO7, FBXW2, FBXW5, FCGRT, FCHSD2, FDFT1, FDPS, FER, FERMT1, FGFR1, FGFR3, FGFR4, FHOD1, FIZ1, FKBP10, FKBP14, FKBP2, FKBP5, FLNB, FLVCR1, FLVCR2, FMNL2, FMO5, FN1, FN3K, FN3KRP, FNDC3B, FNIP2, FOXO1, FOXP1, FOXP4, FOXRED1, FPGS, FRAS1, FRAT2, FRG1, FSAF1, FSTL3, FTO, FTSJ1, FUCA2, FURIN, FUS, FXN, FYN, FZD4, FZD5, G2E3, GAB1, GADD45A, GALK1, GALM, GALNT2, GAMT, GASK1B, GATA2, GATB, GATD1, GBE1, GCAT, GCFC2, GCNT2, GDAP1, GDF15, GDI2, GDPD5, GEMIN5, GEMIN6, GEMIN7, GFER, GFOD2, GFPT1, GGCX, GGH, GGT1, GGT7, GID8, GIGYF2, GINS1, GINS2, GINS3, GINS4, GIPC2, GLRX3, GLRX5, GLT8D1, GLUD2, GLUL, GLYR1, GMCL1, GMDS, GMEB2, GMNN, GMPPA, GMPR2, GNA12, GNAS, GNG5, GNPNAT1, GOLGA3, GOLGA4, GOLIM4, GOPC, GORASP2, GOSR2, GOT2, GPAA1, GPANK1, GPATCH11, GPATCH3, GPER1, GPHN, GPKOW, GPN1, GPN2, GPR157, GPR160, GPRC5C, GPS1, GPT2, GPX1, GPX2, GPX3, GREB1, GRHL1, GRK2, GRPEL1, GRTP1, GRWD1, GSAP, GSN, GSPT1, GSTA4, GSTO1, GSTT1, GTF2F2, GTF3C6, GTPBP3, GTSE1, GUF1, GXYLT1, GYG1, GYG2, GZF1, H1-0, H2AX, H3-3B, H3-5, HACL2, HAGH, HAPSTR1, HAT1, HAUS6, HDLBP, HEATR3, HECTD1, HEG1, HELZ, HES6, HGS, HIBCH, HIC2, HIPK2, HK2, HM13, HMCES, HMGB2, HMGCR, HMGCS1, HMOX1, HMOX2, HNF4A, HNRNPA1, HNRNPAB, HNRNPC, HNRNPD, HNRNPM, HNRNPR, HNRNPU, HPN, HS2ST1, HS6ST1, HSBP1, HSD17B10, HSD17B4, HSP90AA1, HSP90AB1, HSPA1B, HSPA4, HSPA5, HSPBP1, HSPD1, HTATSF1, HTT, HYPK, IARS2, ICAM3, ID1, ID3, IDH2, IDH3B, IDI1, IFNGR2, IFRD1, IFRD2, IFT52, IFT54, IGF1R, IGF2, IGF2BP2, IL17RB, IL1R1, IL32, IL4R, IL6R, ILF2, ILKAP, ILRUN, IMMT, IMP3, IMP4, IMPA2, INCENP, ING5, INPP1, INPP5A, INPP5D, INSIG2, INSR, INTS15, INTS2, INTS6, IPO5, IQGAP2, IQSEC1, IRAK1, IRF2BP2, IRX3, ISOC1, ITCH, ITGA6, ITGB1BP1, ITPA, ITPR2, ITPRIP, IVD, IWS1, JAGN1, JARID2, JTB, KANK1, KANSL3, KAT7, KAT8, KATNA1, KATNB1, KAZALD1, KAZN, KBTBD6, KBTBD7, KCTD15, KCTD2, KCTD3, KCTD7, KCTD9, KDELR1, KDM1A, KDM2B, KDM4C, KDM5B, KDM5C, KGD4, KHDRBS3, KHK, KHNYN, KHSRP, KIAA1586, KIAA2013, KIF13A, KIF16B, KIF18B, KIF22, KIF4A, KIF4B, KIFAP3, KIFC1, KIFC3, KLC4, KLF15, KLF3, KLHDC2, KLHDC4, KLHL23, KMT5B, KPNA2, KPNA3, KRT8, KTI12, L3MBTL2, LACTB, LAMA5, LAMB1, LAMP2, LANCL1, LANCL2, LAP3, LAPTM4A, LAPTM4B, LARGE1, LARP1, LARP1B, LARS2, LASP1, LBR, LCLAT1, LDHA, LEMD2, LETM1, LGALS1, LGALS3BP, LGR4, LIG1, LIN54, LITAF, LMAN2, LMAN2L, LMF2, LMNB1, LMO4, LMO7, LNPK, LONRF1, LONRF3, LPIN2, LRCH3, LRIF1, LRIG1, LRIG3, LRP11, LRP3, LRP4, LRP5, LRPAP1, LRPPRC, LRRC20, LRRC45, LRRC47, LRRC59, LRRC61, LRRC8D, LSM10, LSM11, LSM14B, LSM2, LSM6, LSS, LTBP3, LYPLA2, LYRM1, LYRM4, LZTS2, LZTS3, MACF1, MACROH2A2, MAD1L1, MAD2L1BP, MAEA, MAGED1, MAGED2, MAGEF1, MAGI1, MALT1, MAN1A1, MAN2A1, MANEA, MANEAL, MANF, MAOB, MAP1LC3B2, MAP2K3, MAP3K11, MAP4K4, MAPK1, MAPK6, MAPRE2, MARCKSL1, MARS2, MAT1A, MAU2, MBD3, MBIP, MCAM, MCAT, MCF2L, MCFD2, MCM10, MCM3, MCM5, MCMBP, MCRIP2, MDH1, MDK, MED16, MED24, MED4, MED9, MERTK, METAP1D, METTL13, METTL17, METTL21A, METTL22, METTL5, METTL8, MFN2, MFSD11, MGA, MGAT1, MGAT4A, MGME1, MGRN1, MGST1, MIEF1, MIMS2, MINPP1, MKKS, MKS1, MLXIPL, MMAB, MMACHC, MMADHC, MMD, MMP15, MMUT, MND1, MOB2, MOCOS, MOCS3, MORC2, MORF4L2, MPC2, MPHOSPH10, MPHOSPH6, MPV17, MPV17L2, MRFAP1, MRFAP1L1, MRGBP, MRM3, MRPL10, MRPL11, MRPL13, MRPL14, MRPL15, MRPL18, MRPL19, MRPL22, MRPL28, MRPL3, MRPL33, MRPL36, MRPL39, MRPL44, MRPL50, MRPL52, MRPL55, MRPL58, MRPS11, MRPS12, MRPS14, MRPS2, MRPS26, MRPS35, MRPS5, MRPS9, MRS2, MRTFA, MRTO4, MSH6, MST1, MT1F, MT1G, MTA2, MTA3, MTERF4, MTF2, MTG2, MTHFD1L, MTHFD2, MTIF2, MTM1, MTMR12, MTNAP1, MTR, MTRR, MTSS2, MTX2, MUL1, MVB12B, MXRA7, MXRA8, MYADM, MYBBP1A, MYBL2, MYC, MYD88, MYDGF, MYH10, MYLK, MYORG, MYRF, MZT2A, MZT2B, N4BP1, NAA60, NAB1, NADK, NADK2, NAE1, NAGPA, NANP, NANS, NAP1L4, NARF, NARS1, NARS2, NASP, NAV2, NBPF1, NBR1, NCAPD2, NCAPG, NCAPG2, NCAPH2, NCKAP5L, NCOA2, NCOA5, NCOA6, NCOR1, NCR3LG1, NCSTN, NDC80, NDE1, NDEL1, NDRG2, NDST1, NDUFA1, NDUFA10, NDUFAF6, NDUFB10, NDUFB11, NDUFB9, NDUFS2, NDUFS5, NEDD4L, NEDD9, NEK3, NEK6, NELFA, NES, NEU1, NFATC3, NFE2L2, NFIL3, NFKB1, NFKBIB, NFS1, NFU1, NGEF, NGLY1, NHERF1, NHERF2, NHSL1, NIFK, NINJ1, NKAP, NKD1, NME1, NME4, NOAZFP, NOB1, NOC2L, NOC4L, NOL10, NOL6, NOM1, NOMO1, NONO, NOP14, NOP2, NOTUM, NPAS2, NPC1, NPM1, NR2F6, NRAS, NRBF2, NRBP1, NRF1, NRSN2, NSDHL, NSFL1C, NSMCE4A, NSMF, NSUN2, NSUN4, NSUN5, NT5DC2, NT5E, NTMT1, NTN4, NUBP1, NUBP2, NUBPL, NUCLEOLIN, NUDC, NUDT21, NUDT3, NUDT4, NUP107, NUP155, NUP160, NUP188, NUP205, NUP93, NUS1, NUTF2, OAF, OAZ1, OBI1, OGFR, OLFML3, OPLAH, ORC2, ORMDL3, OS9, OSBPL2, OSBPL9, OST4, OSTF1, OTUB1, OTUD7B, OTULIN, OXA1L, P3H1, P3H4, P4HB, PAAF1, PACSIN2, PACSIN3, PAH, PAK2, PAK4, PANK1, PANK2, PAQR4, PAQR7, PAQR8, PARL, PARN, PARP1, PASK, PATZ1, PBDC1, PBX2, PC, PCBP1, PCBP4, PCCB, PCGF5, PCIF1, PCM1, PCMT1, PCNA, PCNX3, PCSK6, PCYOX1, PCYT2, PDCD5, PDE12, PDE3B, PDHA1, PDHX, PDIA4, PDIA5, PDIA6, PDLIM1, PDLIM5, PDPK1, PDPR, PDRG1, PDXDC1, PEBP1, PECR, PEDS1, PEF1, PELI1, PEMT, PEPD, PES1, PEX14, PEX26, PEX5, PFDN1, PFDN6, PFKFB4, PFKL, PFN1, PGAM1, PGAM5, PGAP2, PGM1, PGM3, PGPEP1, PGRMC1, PGRMC2, PHACTR2, PHAF1, PHETA1, PHF10, PHF14, PHGDH, PHKB, PHLDB2, PHOSPHO2-KLHL23, PHPT1, PHRF1, PIDD1, PIEZO1, PIGT, PIK3CD, PIP4K2A, PKIG, PKMYT1, PKN3, PKP4, PLA2G15, PLAGL2, PLCG1, PLD1, PLEKHA7, PLEKHB1, PLIN2, PLK1, PLOD1, PLOD3, PLPP3, PLPP5, PLPP6, PLRG1, PLXNB1, PLXND1, PMM1, PMPCA, PNKD, PNPLA2, PNPT1, POGLUT2, POGLUT3, POLA1, POLDIP2, POLDIP3, POLE, POLE4, POLR1A, POLR1B, POLR2C, POLR2D, POLR2E, POLR2I, POLR2J, POLR3A, POLR3B, POLR3F, POLR3H, POP7, POR, PPIB, PPIF, PPIG, PPIH, PPIL2, PPIL4, PPM1D, PPM1G, PPP1CC, PPP1R16A, PPP1R3E, PPP1R7, PPP1R8, PPP2CB, PPP2R1A, PPP2R5D, PPP3CA, PPP4C, PPP6R1, PPP6R2, PPRC1, PQBP1, PRC1, PRDX3, PRELID1, PRKAB2, PRKAR1A, PRKCA, PRKCD, PRMT2, PRMT2IP, PRMT5, PRPF4, PRPF40A, PRPF6, PRPF8, PRPSAP1, PRR5, PRRC1, PRXL2A, PRXL2B, PSD3, PSKH1, PSMB2, PSMC2, PSMD11, PSMD12, PSMD14, PSMD2, PSMD4, PSMD6, PSMD7, PSME1, PSME3, PSME4, PSMF1, PSMG4, PSPC1, PSPH, PTBP1, PTDSS1, PTDSS2, PTP4A1, PTPN12, PTPRA, PTPRK, PTPRM, PTPRS, PTPRU, PTTG1IP, PUF60, PUM1, PUM2, PUS10, PVR, PWP1, PXDC1, PYCR1, PYGB, PYGL, PYM1, QDPR, QKI, QPRT, QSER1, RAB11FIP3, RAB11FIP4, RAB14, RAB32, RAB3GAP1, RAB4A, RAB5C, RAB6A, RABEP2, RABGGTA, RABIF, RABL6, RAD51AP1, RAD51C, RAD54L, RAE1, RAI14, RALGAPA2, RALY, RAN, RANBP2, RAP1GAP2, RAPGEF1, RAPGEF5, RAPGEF6, RARS1, RASGRF2, RASSF1, RASSF4, RAVER1, RBBP9, RBL1, RBM19, RBM28, RBM38, RBM45, RBM6, RBMXL1, RBPMS, RCAN1, RCC2, RCL1, RDH14, RECQL4, RECQL5, REEP4, REEP6, RELA, REPIN1, RETSAT, RFC1, RFC2, RFC3, RFC4, RFC5, RFNG, RFT1, RFWD3, RFX7, RGS12, RHOB, RHOBTB1, RHOU, RIN3, RMI2, RMND1, RMND5A, RNASEH2C, RNASET2, RNF10, RNF114, RNF121, RNF126, RNF144A, RNF149, RNF166, RNF168, RNF181, RNF19A, RNF20, RNF220, RNF25, RNF26, RNF31, RNF34, RNF40, RNF44, RNF5, RNF8, RNH1, RNPEPL1, RPA3, RPAP1, RPE, RPIA, RPL10, RPL13A, RPL14, RPL19, RPL22, RPL27A, RPL30, RPL31, RPL9, RPN1, RPS13, RPS15A, RPS19, RPS19BP1, RPS27L, RPS3, RPS3A, RPS5, RPS6KB2, RPS7, RPS9, RPTOR, RPUSD3, RPUSD4, RRAGA, RRBP1, RREB1, RRM1, RRM2, RRN3, RRP1, RRP12, RRP15, RRP7A, RRS1, RSAD1, RSL1D1, RTCB, RTF2, RTKN, RTN4, RXRB, S100A16, SAAL1, SAC3D1, SACK1D, SAE1, SAFB2, SAMHD1, SAMM50, SAP130, SARDH, SASS6, SBF1, SC5D, SCAF8, SCAMP2, SCAMP3, SCAMP5, SCAND1, SCAP, SCCPDH, SCD, SCFD2, SCMH1, SCO2, SCRIB, SCYL1, SDC1, SDC4, SDHA, SDHAF1, SDHC, SEC11C, SEC13, SEC14L1, SEC23B, SEC24A, SEC24D, SEC31A, SEC61A1, SEC61G, SEC63, SEL1L, SELENOP, SELENOS, SEMA4C, SEMA4G, SEMA7A, SEPHS1, SEPHS2, SERBP1, SERGEF, SERINC3, SERPINA1, SERPINE1, SERPINF1, SERPINH1, SESN1, SETD1A, SF3A3, SF3B5, SFT2D3, SFXN2, SFXN4, SFXN5, SGF29, SGK1, SGSH, SGTA, SH2B3, SH3BP5L, SHF, SHISA5, SHMT1, SHMT2, SHROOM1, SIAH2, SIK1, SIRAL2, SIRT5, SIVA1, SKAP2, SKI, SKIC2, SLC10A3, SLC11A2, SLC12A4, SLC16A13, SLC16A3, SLC17A9, SLC19A1, SLC19A2, SLC1A4, SLC20A2, SLC22A23, SLC25A1, SLC25A10, SLC25A13, SLC25A15, SLC25A20, SLC25A33, SLC26A1, SLC26A6, SLC27A4, SLC29A1, SLC29A3, SLC29A4, SLC2A1, SLC2A3, SLC2A6, SLC2A8, SLC30A5, SLC30A6, SLC35B2, SLC35C1, SLC35D2, SLC35F6, SLC35H1, SLC37A4, SLC38A2, SLC38A5, SLC38A7, SLC38A9, SLC39A13, SLC39A14, SLC39A3, SLC39A4, SLC40A1, SLC43A1, SLC43A2, SLC46A1, SLC47A1, SLC49A4, SLC4A1AP, SLC5A6, SLC66A1, SLC66A2, SLC67A2, SLC6A8, SLC7A1, SLC7A2, SLC7A5, SLC7A6, SLC9B2, SLF2, SLIRP, SMAD9, SMARCB1, SMARCD1, SMARCD2, SMC6, SMCO4, SMG5, SMG8, SMIM12, SMOX, SMPD4, SMS, SMU1, SMYD2, SMYD5, SNAP23, SNAPC5, SNF8, SNRNP200, SNRNP25, SNRNP48, SNRPB2, SNRPC, SNRPF, SNTB1, SNX1, SNX33, SNX4, SNX6, SNX9, SOAT1, SOBP, SOCS6, SORBS2, SORBS3, SORT1, SOS1, SOX12, SOX13, SP5, SPAG7, SPARC, SPATA2, SPATA2L, SPATS2L, SPC24, SPDL1, SPECC1L, SPG7, SPIRE2, SPOP, SPOPL, SPR, SPRED2, SPRY4, SPRYD3, SPTAN1, SPTBN1, SPTLC3, SQLE, SRC, SRM, SRP14, SRP19, SRP68, SRPK1, SRRD, SRRT, SRSF1, SRSF4, SRSF7, SS18L2, SSR3, SSRP1, ST3GAL1, ST3GAL2, ST6GAL1, ST6GALNAC4, ST6GALNAC6, ST7, STAMBP, STARD10, STARD3, STAT5B, STAU1, STK24, STK25, STK35, STK39, STK40, STOM, STOML2, STRADB, STRAP, STT3A, STX16, STX4, STX5, STXBP5, STXBP6, SUCLG1, SULF2, SULT1A1, SULT1A2, SUMO3, SUN2, SUPT3H, SUPT6H, SUV39H1, SYNGR2, SYNJ2, SYS1, TAB1, TAB2, TACO1, TADA1, TAF11, TAF3, TAF4, TAGLN, TAMM41, TAOK2, TAOK3, TARDBP, TASP1, TBC1D10B, TBC1D16, TBC1D24, TBC1D8, TBCC, TBL1X, TBL2, TCAF1, TCEA3, TCHP, TCOF1, TCP1, TDP2, TEAD3, TEAD4, TEX2, TEX261, TFAP4, TFB2M, TFR2, TFRC, TGFBI, TGFBR2, TGFBR3, TGFBRAP1, TGIF2, TGM2, THADA, THAP11, THOC5, THOP1, THRAP3, THUMPD1, THUMPD2, TIGAR, TIMCC, TIMM10B, TIMM13, TIMM17A, TIMM29, TIMM44, TIMM50, TIPE1, TJP2, TK1, TLK1, TLK2, TLN2, TM4SF1, TM7SF2, TM9SF2, TM9SF4, TMBIM1, TMC6, TMCC1, TMCO1, TMED2, TMED5, TMEM101, TMEM11, TMEM115, TMEM126A, TMEM127, TMEM135, TMEM150A, TMEM170B, TMEM177, TMEM181, TMEM186, TMEM201, TMEM203, TMEM208, TMEM216, TMEM230, TMEM248, TMEM254, TMEM37, TMEM41A, TMEM45A, TMEM45B, TMEM53, TMEM63A, TMEM63B, TMEM97, TMEM98, TMT1B, TMUB1, TMX4, TNFRSF10B, TNFRSF12A, TNFRSF19, TNFRSF1A, TNPO2, TNRC6A, TNS3, TOLLIP, TOMM20, TOMM22, TOMM34, TOMM40, TOMM70, TONSL, TOP1, TOP1MT, TOP2A, TOP2B, TOP3A, TOR3A, TP53I3, TP53INP1, TP53INP2, TP53RK, TPI1, TPM1, TPRG1L, TPRN, TPX2, TRAF7, TRAIP, TRAK1, TRAM2, TRAP1, TRAPPC6B, TRIM14, TRIM15, TRIM24, TRIM26, TRIM27, TRIM35, TRIQK, TRIR, TRMO, TRMT6, TRMT61A, TRMT61B, TRMU, TRNP1, TRPC4AP, TSLIG3A, TSPAN14, TSPAN3, TSR1, TSR3, TSSC4, TTC14, TTC21B, TTC27, TTC31, TTC38, TTC39C, TTC7A, TTLL4, TTYH3, TUBGCP2, TUBGCP3, TUSC2, TWF2, TXNDC11, TXNDC15, TXNDC9, TXNL4A, TXNL4B, TXNRD2, U2AF1, UAP1, UBA2, UBE2B, UBE2C, UBE2D2, UBE2E3, UBE2I, UBE2J1, UBE2J2, UBE2L3, UBE2L6, UBE2Z, UBIAD1, UBL7, UBR3, UBTD2, UCHL5, UCK1, UNC50, UNG, UNK, UPF1, UPF3A, UQCC4, UQCC6, UQCR10, UQCRC1, UQCRFS1, USF1, USF2, USP10, USP24, USP31, USP36, USP39, USP48, USP7, UTP20, UTP3, UTP4, UTRN, UXS1, VAMP3, VAMP8, VARS1, VARS2, VASN, VAT1, VAV2, VDAC1, VEGFA, VIL1, VOPP1, VPS25, VPS4A, VPS51, VPS54, VRK1, VWA1, WDCP, WDFY1, WDFY2, WDR1, WDR11, WDR3, WDR33, WDR35, WDR45B, WDR46, WDR5, WDR59, WDR74, WDR81, WDR83OS, WEE1, WFS1, WIPI1, WNK2, WNT3, WRNIP1, WWC2, WWP2, WWTR1, XBP1, XPO5, XPOT, XRCC1, XRCC5, XRN2, XXYLT1, YARS1, YARS2, YBX1, YIPF3, YIPF4, YTHDF1, YWHAB, ZBTB38, ZBTB9, ZC3H15, ZC3H18, ZC3H3, ZC3H7A, ZC3HC1, ZCCHC10, ZCCHC2, ZCCHC9, ZDHHC4, ZDHHC7, ZFAND2A, ZFAND2B, ZFAND3, ZFHX3, ZFP36L2, ZFP64, ZFPM1, ZFR, ZGPAT, ZHX2, ZKSCAN2, ZMAT2, ZMAT3, ZMYM3, ZMYND19, ZMYND8, ZNF101, ZNF124, ZNF133, ZNF217, ZNF219, ZNF232, ZNF263, ZNF268, ZNF274, ZNF282, ZNF343, ZNF44, ZNF512, ZNF514, ZNF517, ZNF587B, ZNF629, ZNF655, ZNF672, ZNF689, ZNF714, ZNF747, ZNF775, ZNF787, ZNF792, ZNF830, ZNF875, ZNG1B, ZNHIT6, ZNRD2, ZNRF1, ZPR1, ZSCAN2, ZSWIM1, ZSWIM5, ZUP1, ZW10, ZXDB

Column: oncotarget-08-111866-s005.xlsx-HepG2_hypermeth_expdown-gene_id
Caption: cells and 1233 in SKhep1 cells are both hypermethylated and downregulated relative to NorHep (**Supplementary Table 10**)
Genes (746): ABCA2, ABCC3, ABCC4, ABR, ACTMAP, ADAMTSL2, ADAR, ADAT1, ADCK2, ADD3, ADGRG1, ADK, ADM, AFAP1, AGAP3, AGRN, AHCYL1, AHNAK, AK2, AKAP10, AKAP11, AKAP8L, ALDH3B1, ALDOC, ALKBH3, AMOTL2, ANAPC4, ANAPC5, ANGEL2, ANKRD12, ANKRD28, ANKS6, ANO9, ANXA2, ANXA6, AOPEP, AP1M2, AP2B1, APC, APP, ARFIP2, ARHGAP39, ARHGAP45, ARIH2, ARL14EP, ARMC7, ARMC9, ASAH1, ASB6, ASB8, ASPNAT, ATF6B, ATF7IP, ATG7, ATN1, ATP13A2, ATP2C1, ATP5MC2, ATPAF1, AXIN2, B3GALT6, B3GAT3, B3GNT3, B4GALT7, BAIAP2, BCAP29, BCAS3, BCR, BDH1, BKGD, BMI1, BMP4, BRD2, BRF1, BRI3, BTBD10, BZW2, C14orf93, C2CD2, C2CD5, C2orf69, C5orf24, CAD, CALM1, CAMLG, CAMTA2, CAPG, CAPN2, CASP2, CASP8, CAST, CAVIN1, CBFA2T2, CBR1, CBX5, CCDC28A, CCDC88C, CCDC90B, CCDC92, CCN1, CCNDBP1, CCNJL, CCNT1, CD276, CD59, CD63, CD9, CDC42EP2, CDH1, CDK18, CDK2AP2, CDK5RAP3, CDR2L, CEP170B, CEP192, CEP295, CEP41, CEP68, CEP78, CGGBP1, CGRRF1, CHD2, CHMP2A, CHTOP, CIC, CIPC, CIRBP, CIT, CIZ1, CLIP2, CLK1, CLK2, CLK4, CLN5, CLSTN1, CLYBL, CMBL, CMTM4, CNOT10, CNOT12, CNOT6, COG5, COMMD2, COPG2, COQ10B, COQ5, COTL1, COX6A1, CPEB4, CPT1A, CRB3, CREBBP, CRELD2, CRLF3, CRY2, CSNK1G3, CSRNP1, CSRP1, CSTF2T, CSTPP1, CUEDC1, CUL7, CUL9, CYB5B, CYRIB, CYTH2, D2HGDH, DAGLB, DAZAP2, DCAKD, DDA1, DDX11, DDX17, DEAF1, DELE1, DENND2B, DEPDC5, DFFA, DGKD, DISC1, DMAP1, DNASE2, DNM2, DOCK1, DOP1B, DPEP1, DTNB, DTNBP1, DVL2, ECE1, ECHS1, EFHC1, EFHD2, EGFR, EHD4, EIF2AK2, EIF3E, EIF4E2, ELF3, ELK1, ELK3, ENGASE, ENSA, ENTREP3, EPB41, EPCAM, EPS15, EPS8L2, ERO1A, ESYT2, ETS2, EXOC7, FAAP20, FAM111A, FAM174C, FAM193B, FAN1, FAT1, FBXO41, FGFRL1, FHL2, FIS1, FOCAD, FOSL2, FOXK1, FOXO4, FRMD5, FSCN1, FUCA1, GAK, GALE, GALK2, GALNT10, GALNT11, GAPDH, GAS2L1, GBA1, GCLC, GDI1, GET1, GHITM, GIGYF1, GNAI2, GNL1, GNPDA1, GOLGA8A, GPATCH2L, GRAMD4, GRB10, GRK6, GSDMD, GSPT2, GSTZ1, GTF2A2, GTF2E2, HACE1, HBP1, HERC2, HERPUD2, HEXIM1, HINT3, HLA-A, HLA-B, HLA-C, HLA-E, HLCS, HMG20B, HMGA1, HMGN2, HNRNPF, HNRNPUL1, HOOK2, HPCAL1, HPF1, HPS1, HSPA12A, HUS1, IAH1, ICE2, ICMT, ICOSLG, IER2, IFITM2, IFT140, IFT38, IFT81, IGFBP2, IGFBP4, IGSF8, IL10RB, IMPACT, IMPDH2, INF2, INPP5E, INTS1, INTS10, INTS3, IPO7, ISG15, ISG20L2, ITM2C, ITPR3, ITPRIPL2, IVNS1ABP, JADE2, JPT1, JRKL, JUP, KANK2, KCNAB2, KDM4B, KIAA0930, KIAA1217, KIAA1958, KLHL2, KPTN, LAMTOR1, LATS1, LEMD3, LGMN, LIMA1, LIMK1, LIMS1, LLGL2, LMNA, LPCAT1, LPP, LRP8, LRRC8B, LRRFIP1, LUZP1, LYN, LZTFL1, MAFG, MAN1B1, MAN2A2, MAP2K2, MAP3K8, MAP4, MAP4K2, MAP7D1, MAPK8, MARK2, MARK4, MARVELD2, MAST2, MBD2, MBNL2, MBOAT7, MBTPS2, MCCC1, MCCC2, MCL1, MCM6, MCTS1, MEF2D, MEST, METTL14, METTL2B, MEX3D, MFSD8, MGMT, MGST3, MIB1, MIB2, MICAL1, MIGA1, MIGA2, MKNK2, MLLT3, MMP14, MOCS1, MORC4, MPHOSPH8, MPRIP, MPZL3, MRPL24, MRPS6, MSANTD3, MSANTD4, MSX1, MT1E, MTCL1, MTCL2, MTMR14, MYH14, MYO10, MYO18A, MYO1C, MYO5B, MYO6, NABP2, NACA, NADSYN1, NAGK, NAPEPLD, NCOA7, NCS1, NDRG1, NDUFA6, NEK9, NENF, NETO2, NF2, NFE2L3, NFIC, NFIX, NFKBIA, NFKBIE, NIT1, NMRAL1, NOSIP, NOTCH2, NPRL2, NPTN, NQO1, NR4A1, NSD2, NSMCE3, NT5C2, NUB1, NUDCD3, NUDT19, NUMA1, NUP210, NXF1, NXN, OCIAD1, OGDH, OPA1, ORAI3, OSBP2, OSBPL10, OSGIN2, OXR1, P4HA2, PABIR2, PALLD, PARD6B, PARP10, PARP12, PARP4, PARVA, PATJ, PAXX, PCBD1, PDE4A, PDXK, PEA15, PERP, PEX2, PFKFB3, PFKP, PHF1, PHF12, PHKA1, PHKG2, PHLDB1, PIGG, PIGQ, PIR, PISD, PITPNM1, PKM, PLA2G12A, PLCD3, PLEC, PLEKHA6, PLEKHG4, PLEKHG6, PLEKHO2, PLK2, PLXNB2, PMVK, PNPLA6, PODXL2, POGLUT1, POLD1, POLR2M, PPDPF, PPFIA3, PPFIBP2, PPIE, PPM1B, PPM1F, PPP1CA, PPP1R15A, PPP1R37, PPP2R2D, PPP2R5C, PREPL, PRKD2, PRKRIP1, PRMT3, PRR12, PSMA4, PSMD5, PSMG3, PTER, PTK7, PTMA, PTPN18, PWP2, PWWP3A, PXYLP1, RAB17, RAB27A, RAB3B, RABGAP1L, RAD18, RAD50, RAI1, RAP1A, RAP1GAP, RASAL2, RBFOX2, RBM3, RBSN, RCCD1, RCN1, REEP2, RERE, RGS14, RHBDD1, RHBDF2, RHEB, RIOK2, RIT1, RLIG1, RMDN1, RNF138, RNF167, RNF43, RPL26, RPL36, RPL41, RPL8, RPRD2, RPS11, RPUSD1, RSPH3, RTKN2, RUFY1, RUFY3, RUNX1, RYBP, S100A10, S100A11, S100A13, S100A4, S100A6, SAP18, SAR1A, SAT1, SATB2, SBNO2, SCOC, SCRN1, SELENOH, SELENOW, SEMA4F, SENP7, SERINC5, SERPINB9, SERTAD3, SFN, SFXN1, SGMS1, SGSM3, SH3BGRL3, SH3BP2, SH3BP4, SH3PXD2B, SH3YL1, SHC1, SHKBP1, SHTN1, SIL1, SIMC1, SIRT6, SIRT7, SLC12A2, SLC12A7, SLC17A5, SLC1A5, SLC22A5, SLC25A22, SLC25A37, SLC25A46, SLC27A1, SLC35A3, SLC35A5, SLC38A1, SLC3A2, SLC41A3, SLC45A3, SLC50A1, SLC67A1, SLC75A1, SLC7A11, SMAD2, SMAD3, SMAD7, SMG9, SMPD1, SNAPC2, SNIP1, SNN, SP1, SPHK2, SPICE1, SREBF1, SRSF10, SRSF5, SSBP3, SSH1, SSH3, ST3GAL4, STARD3NL, STK17B, STK32C, STMN1, STUB1, STX12, STYX, SUN1, TACC1, TACC2, TAGLN2, TANK, TAPBP, TBC1D1, TBC1D15, TBCEL, TBL1XR1, TBX3, TCAIM, TCF12, TCF7, TCP11L1, TEAD2, TEFM, TELO2, TES, TET3, TGIF1, THEM4, TIFA, TIMP1, TIMP2, TLE3, TLE5, TMEM106C, TMEM109, TMEM132A, TMEM143, TMEM144, TMEM168, TMEM18, TMEM184A, TMEM185B, TMEM259, TMEM51, TMEM94, TMEM9B, TMSB10, TNFRSF10A, TNFRSF10D, TNRC6B, TNS4, TOE1, TP53BP1, TPRA1, TRABD, TRADD, TRAPPC9, TRIB1, TRMT2A, TROAP, TRUB1, TST, TTC33, TTLL12, TUBA1A, TXNRD1, UBALD1, UBAP2, UBASH3B, UBB, UBE2S, UBLCP1, UBXN6, UGGT2, ULK3, USP14, USP40, USP6NL, UTP11, UTP14A, UTP25, UXT, VPS33B, VPS37B, VSIG10L, WDR27, WDR36, WDR41, WDR55, WDR6, WDR73, WDR76, WDR90, WIPF2, WWC1, YIPF2, YPEL3, ZBED8L, ZBTB22, ZBTB44, ZC3H12A, ZCCHC24, ZCCHC7, ZDHHC13, ZDHHC23, ZFAND1, ZFP1, ZFP36, ZFP62, ZFYVE27, ZMYM2, ZMYND11, ZNF160, ZNF181, ZNF184, ZNF211, ZNF28, ZNF280D, ZNF335, ZNF468, ZNF507, ZNF544, ZNF574, ZNF581, ZNF638, ZNF692, ZNF703

Column: oncotarget-08-111866-s005.xlsx-HepG2_hypermeth_expdown-gene_name
Caption: cells and 1233 in SKhep1 cells are both hypermethylated and downregulated relative to NorHep (**Supplementary Table 10**)
Genes (746): ABCA2, ABCC3, ABCC4, ABR, ACTMAP, ADAMTSL2, ADAR, ADAT1, ADCK2, ADD3, ADGRG1, ADK, ADM, AFAP1, AGAP3, AGRN, AHCYL1, AHNAK, AK2, AKAP10, AKAP11, AKAP8L, ALDH3B1, ALDOC, ALKBH3, AMOTL2, ANAPC4, ANAPC5, ANGEL2, ANKRD12, ANKRD28, ANKS6, ANO9, ANXA2, ANXA6, AOPEP, AP1M2, AP2B1, APC, APP, ARFIP2, ARHGAP39, ARHGAP45, ARIH2, ARL14EP, ARMC7, ARMC9, ASAH1, ASB6, ASB8, ASPNAT, ATF6B, ATF7IP, ATG7, ATN1, ATP13A2, ATP2C1, ATP5MC2, ATPAF1, AXIN2, B3GALT6, B3GAT3, B3GNT3, B4GALT7, BAIAP2, BCAP29, BCAS3, BCR, BDH1, BKGD, BMI1, BMP4, BRD2, BRF1, BRI3, BTBD10, BZW2, C14orf93, C2CD2, C2CD5, C2orf69, C5orf24, CAD, CALM1, CAMLG, CAMTA2, CAPG, CAPN2, CASP2, CASP8, CAST, CAVIN1, CBFA2T2, CBR1, CBX5, CCDC28A, CCDC88C, CCDC90B, CCDC92, CCN1, CCNDBP1, CCNJL, CCNT1, CD276, CD59, CD63, CD9, CDC42EP2, CDH1, CDK18, CDK2AP2, CDK5RAP3, CDR2L, CEP170B, CEP192, CEP295, CEP41, CEP68, CEP78, CGGBP1, CGRRF1, CHD2, CHMP2A, CHTOP, CIC, CIPC, CIRBP, CIT, CIZ1, CLIP2, CLK1, CLK2, CLK4, CLN5, CLSTN1, CLYBL, CMBL, CMTM4, CNOT10, CNOT12, CNOT6, COG5, COMMD2, COPG2, COQ10B, COQ5, COTL1, COX6A1, CPEB4, CPT1A, CRB3, CREBBP, CRELD2, CRLF3, CRY2, CSNK1G3, CSRNP1, CSRP1, CSTF2T, CSTPP1, CUEDC1, CUL7, CUL9, CYB5B, CYRIB, CYTH2, D2HGDH, DAGLB, DAZAP2, DCAKD, DDA1, DDX11, DDX17, DEAF1, DELE1, DENND2B, DEPDC5, DFFA, DGKD, DISC1, DMAP1, DNASE2, DNM2, DOCK1, DOP1B, DPEP1, DTNB, DTNBP1, DVL2, ECE1, ECHS1, EFHC1, EFHD2, EGFR, EHD4, EIF2AK2, EIF3E, EIF4E2, ELF3, ELK1, ELK3, ENGASE, ENSA, ENTREP3, EPB41, EPCAM, EPS15, EPS8L2, ERO1A, ESYT2, ETS2, EXOC7, FAAP20, FAM111A, FAM174C, FAM193B, FAN1, FAT1, FBXO41, FGFRL1, FHL2, FIS1, FOCAD, FOSL2, FOXK1, FOXO4, FRMD5, FSCN1, FUCA1, GAK, GALE, GALK2, GALNT10, GALNT11, GAPDH, GAS2L1, GBA1, GCLC, GDI1, GET1, GHITM, GIGYF1, GNAI2, GNL1, GNPDA1, GOLGA8A, GPATCH2L, GRAMD4, GRB10, GRK6, GSDMD, GSPT2, GSTZ1, GTF2A2, GTF2E2, HACE1, HBP1, HERC2, HERPUD2, HEXIM1, HINT3, HLA-A, HLA-B, HLA-C, HLA-E, HLCS, HMG20B, HMGA1, HMGN2, HNRNPF, HNRNPUL1, HOOK2, HPCAL1, HPF1, HPS1, HSPA12A, HUS1, IAH1, ICE2, ICMT, ICOSLG, IER2, IFITM2, IFT140, IFT38, IFT81, IGFBP2, IGFBP4, IGSF8, IL10RB, IMPACT, IMPDH2, INF2, INPP5E, INTS1, INTS10, INTS3, IPO7, ISG15, ISG20L2, ITM2C, ITPR3, ITPRIPL2, IVNS1ABP, JADE2, JPT1, JRKL, JUP, KANK2, KCNAB2, KDM4B, KIAA0930, KIAA1217, KIAA1958, KLHL2, KPTN, LAMTOR1, LATS1, LEMD3, LGMN, LIMA1, LIMK1, LIMS1, LLGL2, LMNA, LPCAT1, LPP, LRP8, LRRC8B, LRRFIP1, LUZP1, LYN, LZTFL1, MAFG, MAN1B1, MAN2A2, MAP2K2, MAP3K8, MAP4, MAP4K2, MAP7D1, MAPK8, MARK2, MARK4, MARVELD2, MAST2, MBD2, MBNL2, MBOAT7, MBTPS2, MCCC1, MCCC2, MCL1, MCM6, MCTS1, MEF2D, MEST, METTL14, METTL2B, MEX3D, MFSD8, MGMT, MGST3, MIB1, MIB2, MICAL1, MIGA1, MIGA2, MKNK2, MLLT3, MMP14, MOCS1, MORC4, MPHOSPH8, MPRIP, MPZL3, MRPL24, MRPS6, MSANTD3, MSANTD4, MSX1, MT1E, MTCL1, MTCL2, MTMR14, MYH14, MYO10, MYO18A, MYO1C, MYO5B, MYO6, NABP2, NACA, NADSYN1, NAGK, NAPEPLD, NCOA7, NCS1, NDRG1, NDUFA6, NEK9, NENF, NETO2, NF2, NFE2L3, NFIC, NFIX, NFKBIA, NFKBIE, NIT1, NMRAL1, NOSIP, NOTCH2, NPRL2, NPTN, NQO1, NR4A1, NSD2, NSMCE3, NT5C2, NUB1, NUDCD3, NUDT19, NUMA1, NUP210, NXF1, NXN, OCIAD1, OGDH, OPA1, ORAI3, OSBP2, OSBPL10, OSGIN2, OXR1, P4HA2, PABIR2, PALLD, PARD6B, PARP10, PARP12, PARP4, PARVA, PATJ, PAXX, PCBD1, PDE4A, PDXK, PEA15, PERP, PEX2, PFKFB3, PFKP, PHF1, PHF12, PHKA1, PHKG2, PHLDB1, PIGG, PIGQ, PIR, PISD, PITPNM1, PKM, PLA2G12A, PLCD3, PLEC, PLEKHA6, PLEKHG4, PLEKHG6, PLEKHO2, PLK2, PLXNB2, PMVK, PNPLA6, PODXL2, POGLUT1, POLD1, POLR2M, PPDPF, PPFIA3, PPFIBP2, PPIE, PPM1B, PPM1F, PPP1CA, PPP1R15A, PPP1R37, PPP2R2D, PPP2R5C, PREPL, PRKD2, PRKRIP1, PRMT3, PRR12, PSMA4, PSMD5, PSMG3, PTER, PTK7, PTMA, PTPN18, PWP2, PXYLP1, RAB17, RAB27A, RAB3B, RABGAP1L, RAD18, RAD50, RAI1, RAP1A, RAP1GAP, RASAL2, RBFOX2, RBM3, RBSN, RCCD1, RCN1, REEP2, RERE, RGS14, RHBDD1, RHBDF2, RHEB, RIOK2, RIT1, RLIG1, RMDN1, RNF115, RNF138, RNF167, RNF43, RPL26, RPL36, RPL41, RPL8, RPRD2, RPUSD1, RSPH3, RTKN2, RUFY1, RUFY3, RUNX1, RYBP, S100A10, S100A11, S100A13, S100A4, S100A6, SAP18, SAR1A, SAT1, SATB2, SBNO2, SCOC, SCRN1, SELENOH, SELENOW, SEMA4F, SENP7, SERINC5, SERPINB9, SERTAD3, SFN, SFXN1, SGMS1, SGSM3, SH3BGRL3, SH3BP2, SH3BP4, SH3PXD2B, SH3YL1, SHC1, SHKBP1, SHTN1, SIL1, SIMC1, SIRT6, SIRT7, SLC12A2, SLC12A7, SLC17A5, SLC1A5, SLC22A5, SLC25A22, SLC25A37, SLC25A46, SLC27A1, SLC35A3, SLC35A5, SLC38A1, SLC3A2, SLC41A3, SLC45A3, SLC50A1, SLC67A1, SLC75A1, SLC7A11, SMAD2, SMAD3, SMAD7, SMG9, SMPD1, SNAPC2, SNIP1, SNN, SP1, SPHK2, SPICE1, SREBF1, SRSF10, SRSF5, SSBP3, SSH1, SSH3, ST3GAL4, STARD3NL, STK17B, STK32C, STMN1, STUB1, STX12, STYX, SUN1, TACC1, TACC2, TAGLN2, TANK, TAPBP, TBC1D1, TBC1D15, TBCEL, TBL1XR1, TBX3, TCAIM, TCF12, TCF7, TCP11L1, TEAD2, TEFM, TELO2, TES, TET3, TGIF1, THEM4, TIFA, TIMP1, TIMP2, TLE3, TLE5, TMEM106C, TMEM109, TMEM132A, TMEM143, TMEM144, TMEM168, TMEM18, TMEM184A, TMEM185B, TMEM259, TMEM51, TMEM94, TMEM9B, TMSB10, TNFRSF10A, TNFRSF10D, TNRC6B, TNS4, TOE1, TP53BP1, TPRA1, TRABD, TRADD, TRAPPC9, TRIB1, TRMT2A, TROAP, TRUB1, TST, TTC33, TTLL12, TUBA1A, TXNRD1, UBALD1, UBAP2, UBASH3B, UBB, UBE2S, UBLCP1, UBXN6, UGGT2, ULK3, USP14, USP40, USP6NL, UTP11, UTP14A, UTP25, UXT, VPS33B, VPS37B, VSIG10L, WDR27, WDR36, WDR41, WDR55, WDR6, WDR73, WDR76, WDR90, WIPF2, WWC1, YIPF2, YPEL3, ZBED8L, ZBTB22, ZBTB44, ZC3H12A, ZCCHC24, ZCCHC7, ZDHHC13, ZDHHC23, ZFAND1, ZFP1, ZFP36, ZFP62, ZFYVE27, ZMYM2, ZMYND11, ZNF117, ZNF160, ZNF181, ZNF184, ZNF211, ZNF28, ZNF280D, ZNF335, ZNF468, ZNF507, ZNF544, ZNF574, ZNF581, ZNF638, ZNF692, ZNF703
